Paper: PMC4852435
Source: Rummagene, which extracts columns of genes from supplementary tables. Genes are given as human symbols even where the study used another organism, and not in the table's order.

Column: 13630_2016_34_MOESM1_ESM.docx-0-Gene
Genes (10): WDPCP, TMEM231, TMEM216, SCLT1, CPLANE1, TMEM107, TBC1D32, TCTN3, DDX59, C2CD3

Column: 13630_2016_Article_34.nxml--GENE
Caption: in genes encoding proteins of the centrosome/basal body/pericentriolar material and transition zone modules (Table **3**)  The Involvement of OFDS transcripts in other ciliopathiesOFD1TMEM231TCTN3TMEM216C5ORF42TMEM107TBC1D32SCLT1WDCPDDDX59
Genes (8): TMEM216, TMEM107, DDX59, OFD1, SCLT1, TMEM231, TCTN3, TBC1D32
